Paper: PMC7468505
Source: Rummagene, which extracts columns of genes from supplementary tables. Genes are given as human symbols even where the study used another organism, and not in the table's order.

Column: fmicb-11-01817.nxml--Host_protein
Caption: der Schaar et al., 2013; Ford Siltz et al., 2014; Bauer et al., 2017; **Table 2**  The inhibitors targeting Enterovirus ROPI4KBOSBPCOP IGBF12C (viral protein)ATGLHSL/
Genes (10): UGGT1 SNAP29 LIPE ACBD3 ACSL3 PLEKHM1 PI4KB FASN OSBP BPIFB3

Column: fmicb-11-01817.nxml--Targeted_protein
Caption: der Schaar et al., 2013; Ford Siltz et al., 2014; Bauer et al., 2017; **Table 2**  The inhibitors targeting Enterovirus ROPI4KBOSBPCOP IGBF12C (viral protein)ATGLHSL/
Genes (5): OSBP LIPE PNPLA2 GBF1 PI4KB
